Paper: PMC11763320
Gene lists read by software from the paper's tables and supplementary files (Rummagene). Names were converted to human gene symbols, whatever the organism studied; row order is not kept.

Column: biomolecules-15-00069.nxml-Table_3-HUGO_Name
Genes (9): CALD1, DIP2C, DNMT1, FN1, HDAC1, RMI2, RRP1, TDRD5, USP1
